Paper: PMC13547349
Source: Rummagene, which extracts columns of genes from supplementary tables. Genes are given as human symbols even where the study used another organism, and not in the table's order.

Column: v1.xml-Table_5-Unnamed_0
Genes (5): COL10A1, COL1A1, COL2A1, GAPDH, IL6
